Paper: PMC3532125
Source: Rummagene, which extracts columns of genes from supplementary tables. Genes are given as human symbols even where the study used another organism, and not in the table's order.

Column: 1755-8794-5-43-S6.xls-Sheet1-Gene
Caption: to identify CRGs for all of the drugs, whose activities were screened in NCI **6**  Additional file 6Table S3. The full list of predicted chemosensitivity related genes  Click here for file
Genes (52): ABL1 ACTA1 ACTB AKT1 APP AR ATXN1 BRCA1 CASP3 CAV1 CCDC85B CREBBP CSNK2A1 CTNNB1 DLG4 EEF1A1 EGFR EP300 ESR1 FYN GRB2 HDAC1 HSP90AA1 JUN MAPK1 PIK3R1 PRKACA PRKCA PRKCD PTN RAF1 RB1 RELA SHC1 SKIL SMAD1 SMAD2 SMAD3 SMAD4 SMAD9 SRC STAT3 TGFBR1 TP53 TRAF2 TRAF6 UBE2I UBQLN4 VIM YWHAB YWHAZ ZBTB16

Column: 1755-8794-5-43-S1.xls-NCI_60_drug-CCRGs-gene_name
Caption: 60 cell lines (RT-PCR, siRNA, crystallographic data, etc.); of the 492 retrieved published papers, **1**  Additional file 1Table S4. Detailed description of drug-CCRG pairs  Click here for file
Genes (88): ABCA1 ABCA3 ABCB1 ABCB5 ABCC1 ABCC3 ABCG2 ADH5 ADK APAF1 APOD ASNS BAX BCL2 BDH1 BIRC5 BRCA1 CAMK1 CCN1 CCN2 CDH1 CDKN1B CFTR CSAG2 CYP1A1 CYP1B1 CYP2B6 DCT DPYD DTYMK EGFR ERCC1 ERCC2 ERCC3 FADD GADD45A GDF15 GRIK1 GSTP1 H2AX HIF1A HNRNPDL HRAS IGFBP2 MAP2K4 MET MGMT MLH1 MMP1 MYC MYL6 NFE2L2 NQO1 NR1I2 PDCD4 PDGFRA POLR1G POR PPP2CA PRKCB PSMB5 PSME2 PTPRC RPN2 SEC23A SGCD SLC29A1 SLC7A11 SMAD4 SNAI1 SNAI2 SNAI3 SNTG1 SOD1 STAT3 STMN1 TAP1 TAP2 TM9SF1 TOP2A TP53 TUBB3 TXN TYMS UGCG XIAP XPA YY1
